Paper: PMC8544821 (part 1 of 2)
Source: Rummagene, which extracts columns of genes from supplementary tables. Genes are given as human symbols even where the study used another organism, and not in the table's order.

Column: DataSheet_10.xlsx-Mp_downregulated_TFBS_output-Term; DataSheet_12.xlsx-Mp_downregulated_TFBS_output-Term
Caption: Click here for additional data file
Genes (17): AHR, BACH1, BACH2, FOXD3, FOXF2, FOXO3, GATA1, GFI1, HOXA3, HSF1, JUN, MEF2A, MYOD1, PPARG, REPIN1, SOAT1, ZEB1

Column: DataSheet_2.xlsx-Mp_upregulated_TFBS_output-Term
Caption: Click here for additional data file
Genes (27): ATF6, CREB1, EGR1, EGR3, EGR4, GATA3, GTF3A, HMX1, HNF4A, HSF1, IKZF1, KLF12, MZF1, NF1, NFE2, PATZ1, PAX2, PPARA, REST, SREBF1, STAT1, STAT5A, TCF3, XBP1, ZBTB6, ZEB1, ZIC2

Column: DataSheet_7.xlsx-Mg_upregulated_TFBS_output-Term
Caption: Click here for additional data file
Genes (49): AHR, ARNT, ATF6, BACH2, CREB1, EGR1, EGR3, EGR4, ELK1, GATA2, GATA3, GTF3A, HMX1, HNF4A, HSF1, IKZF1, JUN, KLF12, MAX, MYCN, MYOD1, MZF1, NF1, NFE2, NR6A1, PATZ1, PAX2, PAX3, PAX4, PAX5, PPARA, PPARG, REPIN1, REST, RFX1, RREB1, SP1, SPZ1, SREBF1, STAT3, STAT5A, TCF3, TP53, XBP1, YY1, ZBTB6, ZEB1, ZIC2, ZIC3

Column: DataSheet_11.xlsx-Mg_Up-regulated_918-Geneid
Caption: Click here for additional data file
Genes (894): A4GALT, ABCA7, ABCC6, ABCC9, ABHD1, ABHD8, ABTB1, ACAP1, ACP4, ACTN2, ACVR1C, ADAD2, ADGRB1, ADGRV1, ADHFE1, ADM, ADM2, ADORA1, ADSS1, AGBL4, AGMO, AK4, AK8, AKR1C2, ALDH1L1, ALDH3B2, ALK, ALKBH5, ALKBH7, ALOXE3, AMDHD1, AMN, ANGPTL4, ANKDD1B, ANKRD33, ANKRD37, ANKRD9, ANKZF1, ANO7, ANXA13, AOC1, APBA2, APH1B, APLN, APOA1, APOBR, APOC1, APOE, AQP4, AQP5, AQP6, AQP7, ARC, ARHGAP15, ARHGAP25, ARHGAP4, ARHGAP45, ARHGEF37, ARHGEF39, ARID3A, ARID5A, ARL14EPL, ARL2, ARLN, ARNT2, ART3, ARTN, ASB2, ASIC4, ASPHD2, ATF3, ATOH1, ATP2B3, ATP5MGL, AURKC, AZIN2, B3GNT6, B4GALNT3, BARHL1, BARX1, BBC3, BCKDHA, BEND4, BEST1, BEX4, BHLHE40, BHLHE41, BICDL2, BLOC1S1, BNIP3, BNIP3L, BOK, BRSK2, BTBD18, BTG1, C10orf143, C10orf71, C11orf86, C11orf87, C11orf96, C12orf57, C14orf132, C19orf38, C1QL1, C22orf15, C2CD4C, C2orf72, C8orf58, CA11, CA12, CA2, CA5A, CABP1, CABP7, CACNA1D, CALB2, CALY, CAMP, CAMSAP3, CASP10, CASP14, CATSPER1, CBLC, CCDC107, CCDC159, CCDC172, CCDC184, CCDC190, CCDC200, CCDC28B, CCDC33, CCK, CCL28, CCN4, CCN5, CCNP, CD1D, CD247, CD37, CD4, CD70, CD72, CDH23, CDHR5, CDK18, CDKN1A, CEBPA, CEBPE, CECR2, CFAP46, CFAP70, CFAP77, CFAP90, CFAP96, CFD, CFI, CHAC1, CHIA, CHRDL1, CHRM4, CHRNA4, CHRNB1, CHRND, CIART, CIB2, CKB, CKMT1A, CLDN5, CLEC17A, CLIC3, CLMB, CLUL1, CMKLR1, CNBD1, CNFN, CNGA1, CNIH2, CNOT8, COL22A1, COL26A1, COXFA4L2, COXFA4L3, CPLX2, CPXM1, CRABP2, CRACR2B, CRB2, CRB3, CSF1R, CSNK2B, CSRP2, CSRP3, CTAG2, CTAGE15, CTSW, CXCR4, CXXC5, CYBA, CYP17A1, CYS1, CYSRT1, DBP, DCDC2, DDC, DDIT4, DDTL, DEGS2, DGCR6, DHRS13, DHRS3, DIPK2B, DKKL1, DLEC1, DLEU7, DLL1, DLL4, DMBX1, DMKN, DMTN, DNAAF11, DNAAF3, DNAH12, DNAJB13, DNAJB2, DNAJB7, DNAJC28, DPM3, DPP10, DUSP9, DUXB, EDN2, EEF1AKMT4, EFNA1, EFNA2, EFNA4, EGLN1, EID2B, ELANE, ELF3, EMILIN3, ENDOG, ENO2, EPHB3, EPOR, ERFL, ERRFI1, ESR2, EVA1B, EXOC3L1, F12, FABP3, FABP6, FAM110C, FAM13A, FAM162A, FAM171A2, FAM186A, FAM20A, FAM3B, FAM89B, FAM90A1, FANK1, FAXDC2, FBXL15, FBXL22, FBXO2, FBXO44, FEZF1, FGD5, FGF11, FGF7, FGGY, FIBCD1, FIMP1, FNDC8, FOLH1, FOLR1, FOLR2, FOS, FOXA3, FOXD1, FOXE3, FOXP3, FOXS1, FRAT1, FRG2C, FSTL5, FZD8, GABRA1, GABRB1, GABRG1, GAGE12G, GAL3ST1, GALNT18, GALNT5, GAP43, GAS2L2, GATA5, GCHFR, GCM1, GCSAM, GDF15, GDF9, GDPD1, GFI1, GFRA3, GGN, GJB2, GJD4, GLRX, GLS2, GNAT3, GOLGA7B, GPC3, GPC6, GPI, GPR162, GPR37L1, GPR61, GPRC5C, GPRIN2, GPSM3, GPT2, GPX7, GRAPL, GRB10, GREP1, GRIP2, GSTM5, GTF2IRD2, GUK1, H2AC20, H2AJ, H3-5, H3C14, H4C7, HAGH, HAO1, HAPLN2, HBA1, HBA2, HCAR3, HCLS1, HCST, HES4, HES7, HEY1, HHLA1, HILPDA, HIPK4, HK2, HLA-DPA1, HLA-DQB1, HMOX1, HMSD, HOOK2, HOXA5, HOXD10, HOXD11, HPCA, HPCAL4, HR, HSD17B8, HTR3D, IER3, IFI27, IFI27L2, IFITM1, IFITM10, IFNA1, IGFBP3, IGFBP6, IGFLR1, IL10RA, IL2RG, IL40, IMP3, INAFM1, ING2, ING4, INHBE, INKA1, INSIG2, IRF7, ISG20, ISLR, ITGA2B, ITGAM, ITGAX, ITGB2, ITM2A, IZUMO4, JAM2, JCHAIN, JUNB, JUND, KBTBD11, KCNB1, KCNE3, KCNH2, KCNJ4, KCNJ6, KCNK6, KCNK7, KCNMB4, KCNT1, KCTD11, KCTD4, KDM3A, KDM4B, KDM6B, KDM7A, KIAA2013, KIR2DL4, KLF15, KLHDC1, KLHL24, KLHL32, KLRF1, KNDC1, KREMEN2, KRT16, KRT19, KRT4, KRTAP5-1, KRTAP9-7, LAMTOR4, LCK, LCT, LDB3, LDHAL6B, LGI3, LHB, LILRA1, LILRA6, LIN7B, LIPC, LOC730098, LOXHD1, LPA, LPAR2, LRP2, LRRC56, LRRC71, LRRC73, LRRC75A, LTF, LY6G6C, LZTS2, MAB21L3, MAEL, MAFF, MAGEA9, MAP1LC3A, MARCHF9, MATN1, MCMDC2, MCRIP2, MEIOB, MESP1, MESP2, METRN, METTL26, MFSD2A, MIEF2, MILR1, MIOX, MKNK2, MKRN2OS, MLC1, MMEL1, MMP26, MMP7, MMP9, MMRN1, MNMIP1, MNX1, MOB3A, MOCS1, MOGAT1, MPP2, MRPL23, MS4A4E, MT1A, MT1E, MT1F, MT1G, MT1H, MT1X, MT2A, MTNR1A, MUC1, MXI1, MYCL, MYH13, MYH8, MYL7, MYO7B, MYOZ3, NAALAD2, NACAD, NAGS, NANOS3, NAPSA, NARF, NCKAP1L, NCKIPSD, NDNF, NDUFA11, NECTIN4, NEDD8-MDP1, NEFL, NFATC1, NFIL3, NHLRC4, NHSL2, NICOL1, NIM1K, NINJ1, NKX1-2, NKX2-8, NKX6-2, NMB, NME1-NME2, NME3, NMRK1, NOG, NOL3, NOTUM, NOX1, NPAS1, NPIPA3, NPM2, NR2E1, NR5A1, NRK, NTF3, NUDT18, NUDT8, NUPR1, NXF3, NXPE2, NXPH3, NXPH4, NYAP1, OCEL1, OPN1SW, OR1K1, OR2B6, OR2H2, OR52N4, OR8D4, OTUB2, OVOL1, P4HA1, P4HA2, PAGE1, PALM, PANX3, PAX8, PBXIP1, PCDHA2, PCP4L1, PCSK5, PDE4C, PDGFB, PDK1, PDK3, PDLIM4, PDZD4, PDZD7, PDZK1IP1, PDZRN3, PEAR1, PEDS1, PENK, PER1, PERM1, PEX11A, PEX5L, PF4V1, PFKL, PGF, PGK1, PGM1, PHACTR1, PHF21A, PHKG1, PHYHIP, PIGR, PIK3IP1, PIPOX, PITX3, PKD1L3, PKD2L1, PKLR, PLA2G4D, PLA2G6, PLA2G7, PLEKHD1, PLG, PLGLB1, PLIN2, PLIN4, PLIN5, PLOD2, PLPPR1, PLPPR3, PLXDC1, PNKD, PNMA2, PNMT, PNPLA1, PNRC1, POC1B-GALNT4, POFUT4, POTEH, POU2AF1, POU5F1, PPDPFL, PPFIA3, PPL, PPM1J, PPP1R14C, PPP1R36, PPP1R3B, PPP1R3C, PPP2R5B, PRDM16, PRDX2, PRR7, PRRT1, PRSS56, PRTN3, PSD, PSG11, PSMB9, PTAFR, PTGDR2, PTGS1, PTPRH, PTPRN, PVALEF, PYCARD, QRFP, RAB11FIP4, RAB13, RAB20, RAB33A, RAB3A, RAB40C, RABAC1, RAC3, RARRES2, RASGRP4, RASSF7, RAX, REN, RERGL, RGS14, RGS9BP, RHCE, RIMBP2, RIPOR3, RIPPLY2, RIPPLY3, RLN1, RNF122, RNF151, RNF183, RNF208, RNF32, RORA, RPEL1, RRAGD, RSPH14, RTL3, RTN2, RTN4RL1, RXFP4, S100A13, S100A4, S100A5, S100A7, S1PR2, SACK1F, SAMTOR, SAP30, SAXO1, SBK2, SCAND1, SCARF1, SCGB3A1, SCUBE2, SDHAF1, SEC14L2, SEC61G, SECTM1, SELENBP1, SELENOM, SEPTIN4, SERGEF, SERPINA1, SERPINB4, SERPINF2, SERTAD1, SESN2, SFXN3, SGCG, SH2B2, SH2D7, SHD, SHF, SHISA4, SHISA8, SHROOM2, SIGLEC1, SIGLEC7, SIVA1, SLC15A3, SLC16A3, SLC1A1, SLC23A1, SLC27A5, SLC28A1, SLC2A1, SLC2A2, SLC2A3, SLC2A5, SLC30A10, SLC35D3, SLC45A1, SLC4A3, SLC52A3, SLC67A1, SLC6A16, SLC6A20, SLC6A3, SLC7A9, SLC8A2, SLCO4A1, SLFN12L, SLITRK6, SLN, SLPI, SMIM36, SMIM45, SNAI3, SNAP91, SNCG, SNX33, SOAT2, SOHLH2, SOWAHD, SOX15, SPACDR, SPAG4, SPATA31F3, SPEF1, SPEM1, SPIB, SPINK2, SPINK4, SPTBN4, SPTLC3, SRMS, SRPX2, SRRM3, ST8SIA5, STAB1, STAC2, STARD10, STC2, STMN4, SULT1A3, SYCE3, SYCP2L, SYN1, SYNGR3, SYNGR4, SYT17, SYT6, SYT7, TAT, TBC1D3F, TBR1, TCEA3, TCF24, TENT5C, TERB1, TESC, TESK2, TGFA, TGFBR3L, THNSL2, TIE1, TLE6, TLR1, TM4SF5, TM6SF2, TMC8, TMED7-TICAM2, TMEM102, TMEM107, TMEM121, TMEM125, TMEM132B, TMEM139, TMEM145, TMEM160, TMEM220, TMEM238, TMEM256, TMEM45A, TMEM74B, TMEM86A, TMEM86B, TMEM91, TMEM95, TMPRSS11B, TNFRSF10C, TNFSF18, TNIP1, TNK1, TNNT1, TNR, TPGS1, TPPP3, TPSB2, TRADD, TRAPPC5, TREM1, TRIM60, TSC22D3, TSNARE1, TSPAN1, TSTD1, TTBK1, TTC24, TTLL13, TTYH3, TUBA1A, TUBAL3, TUBB1, TUBB2B, TULP2, TXLNB, UBASH3A, UCN, UGT2B7, ULBP1, ULK1, UPK1A, UPK3BL2, UPRT, USP44, VAMP5, VAMP8, VCAN, VEGFA, VILL, VIPR2, VKORC1, VLDLR, VPS37D, VSIG8, VSX2, VWA5B2, VWC2, WDR38, WDR45, WDR54, WEE2, WFDC2, WFDC3, WFIKKN1, WNK3, WNT1, WNT10A, XYLT1, YPEL4, YPEL5, ZBTB42, ZFP2, ZFP42, ZHX1-C8orf76, ZMYND15, ZNF157, ZNF257, ZNF524, ZNF653, ZNF763, ZP1, ZSCAN5B

Column: DataSheet_11.xlsx-Mg_Up-regulated_918-Name
Caption: Click here for additional data file
Genes (893): A4GALT, ABCA7, ABCC6, ABCC9, ABHD1, ABHD8, ABTB1, ACAP1, ACP4, ACTN2, ACVR1C, ADAD2, ADGRB1, ADGRV1, ADHFE1, ADM, ADM2, ADORA1, ADSS1, AGBL4, AGMO, AK4, AK8, AKR1C2, ALDH1L1, ALDH3B2, ALK, ALKBH5, ALKBH7, ALOXE3, AMDHD1, AMN, ANGPTL4, ANKDD1B, ANKRD33, ANKRD37, ANKRD9, ANKZF1, ANO7, ANXA13, AOC1, APBA2, APH1B, APLN, APOA1, APOBR, APOC1, APOE, AQP4, AQP5, AQP6, AQP7, ARC, ARHGAP15, ARHGAP25, ARHGAP4, ARHGAP45, ARHGEF37, ARHGEF39, ARID3A, ARID5A, ARL14EPL, ARL2, ARLN, ARNT2, ART3, ARTN, ASB2, ASIC4, ASPHD2, ATF3, ATOH1, ATP2B3, ATP5MGL, AURKC, AZIN2, B3GNT6, B4GALNT3, BARHL1, BARX1, BBC3, BCKDHA, BEND4, BEST1, BEX4, BHLHE40, BHLHE41, BICDL2, BLOC1S1, BNIP3, BNIP3L, BOK, BRSK2, BTBD18, BTG1, C10orf143, C10orf71, C11orf86, C11orf87, C11orf96, C12orf57, C14orf132, C19orf38, C1QL1, C22orf15, C2CD4C, C2orf72, C8orf58, CA11, CA12, CA2, CA5A, CABP1, CABP7, CACNA1D, CALB2, CALY, CAMP, CAMSAP3, CASP10, CASP14, CATSPER1, CBLC, CCDC107, CCDC159, CCDC172, CCDC184, CCDC190, CCDC200, CCDC28B, CCDC33, CCK, CCL28, CCN4, CCN5, CCNP, CD1D, CD247, CD37, CD4, CD70, CD72, CDH23, CDHR5, CDK18, CDKN1A, CEBPA, CEBPE, CECR2, CFAP46, CFAP70, CFAP77, CFAP90, CFAP96, CFD, CFI, CHAC1, CHIA, CHRDL1, CHRM4, CHRNA4, CHRNB1, CHRND, CIART, CIB2, CKB, CKMT1A, CLDN5, CLEC17A, CLIC3, CLMB, CLUL1, CMKLR1, CNBD1, CNFN, CNGA1, CNIH2, CNOT8, COL22A1, COL26A1, COXFA4L2, COXFA4L3, CPLX2, CPXM1, CRABP2, CRACR2B, CRB2, CRB3, CSF1R, CSNK2B, CSRP2, CSRP3, CTAG2, CTAGE15, CTSW, CXCR4, CXXC5, CYBA, CYP17A1, CYS1, CYSRT1, DBP, DCDC2, DDC, DDIT4, DDTL, DEGS2, DHRS13, DHRS3, DIPK2B, DKKL1, DLEC1, DLEU7, DLL1, DLL4, DMBX1, DMKN, DMTN, DNAAF11, DNAAF3, DNAH12, DNAJB13, DNAJB2, DNAJB7, DNAJC28, DPM3, DPP10, DUSP9, DUXB, EDN2, EEF1AKMT4, EFNA1, EFNA2, EFNA4, EGLN1, EID2B, ELANE, ELF3, EMILIN3, ENDOG, ENO2, EPHB3, EPOR, ERFL, ERRFI1, ESR2, EVA1B, EXOC3L1, F12, FABP3, FABP6, FAM110C, FAM13A, FAM162A, FAM171A2, FAM186A, FAM20A, FAM3B, FAM89B, FAM90A1, FANK1, FAXDC2, FBXL15, FBXL22, FBXO2, FBXO44, FEZF1, FGD5, FGF11, FGF7, FGGY, FIBCD1, FIMP1, FNDC8, FOLH1, FOLR1, FOLR2, FOS, FOXA3, FOXD1, FOXE3, FOXP3, FOXS1, FRAT1, FRG2C, FSTL5, FZD8, GABRA1, GABRB1, GABRG1, GAGE12G, GAL3ST1, GALNT18, GALNT5, GAP43, GAS2L2, GATA5, GCHFR, GCM1, GCSAM, GDF15, GDF9, GDPD1, GFI1, GFRA3, GGN, GJB2, GJD4, GLRX, GLS2, GNAT3, GOLGA7B, GPC3, GPC6, GPI, GPR162, GPR37L1, GPR61, GPRC5C, GPRIN2, GPSM3, GPT2, GPX7, GRAPL, GRB10, GREP1, GRIP2, GSTM5, GTF2IRD2, GUK1, H2AC20, H2AJ, H3-5, H3C14, H4C7, HAGH, HAO1, HAPLN2, HBA1, HBA2, HCAR3, HCLS1, HCST, HES4, HES7, HEY1, HHLA1, HILPDA, HIPK4, HK2, HLA-DPA1, HLA-DQB1, HMOX1, HMSD, HOMEZ, HOOK2, HOXA5, HOXD10, HOXD11, HPCA, HPCAL4, HR, HSD17B8, HTR3D, IER3, IFI27, IFI27L2, IFITM1, IFITM10, IFNA1, IGFBP3, IGFBP6, IGFLR1, IL10RA, IL2RG, IL40, IMP3, INAFM1, ING2, ING4, INHBE, INKA1, INSIG2, IRF7, ISG20, ISLR, ITGA2B, ITGAM, ITGAX, ITGB2, ITM2A, IZUMO4, JAM2, JCHAIN, JUNB, JUND, KBTBD11, KCNB1, KCNE3, KCNH2, KCNJ4, KCNJ6, KCNK6, KCNK7, KCNMB4, KCNT1, KCTD11, KCTD4, KDM3A, KDM4B, KDM6B, KDM7A, KIAA2013, KIR2DL4, KLF15, KLHDC1, KLHL24, KLHL32, KLRF1, KNDC1, KREMEN2, KRT16, KRT19, KRT4, KRTAP5-1, KRTAP9-7, LAMTOR4, LCK, LCT, LDB3, LDHAL6B, LGI3, LHB, LILRA1, LILRA6, LIN7B, LIPC, LOXHD1, LPA, LPAR2, LRP2, LRRC56, LRRC71, LRRC73, LRRC75A, LTF, LY6G6C, LZTS2, MAB21L3, MAEL, MAFF, MAGEA9, MAP1LC3A, MARCHF9, MATN1, MCMDC2, MCRIP2, MEIOB, MESP1, MESP2, METRN, METTL26, MFSD2A, MIEF2, MILR1, MIOX, MKNK2, MKRN2OS, MLC1, MMEL1, MMP26, MMP7, MMP9, MMRN1, MNMIP1, MNX1, MOB3A, MOCS1, MOGAT1, MPP2, MRPL23, MS4A4E, MT1A, MT1E, MT1F, MT1G, MT1H, MT1X, MT2A, MTNR1A, MUC1, MXI1, MYCL, MYH13, MYH8, MYL7, MYO7B, MYOZ3, NAALAD2, NACAD, NAGS, NANOS3, NAPSA, NARF, NCKAP1L, NCKIPSD, NDNF, NDUFA11, NECTIN4, NEDD8-MDP1, NEFL, NFATC1, NFIL3, NHLRC4, NHSL2, NICOL1, NIM1K, NINJ1, NKX1-2, NKX2-8, NKX6-2, NMB, NME1-NME2, NME3, NMRK1, NOG, NOL3, NOTUM, NOX1, NPAS1, NPIPA3, NPM2, NR2E1, NR5A1, NRK, NTF3, NUDT18, NUDT8, NUPR1, NXF3, NXPE2, NXPH3, NXPH4, NYAP1, OCEL1, OPN1SW, OR1K1, OR2B6, OR2H2, OR52N4, OR8D4, OTUB2, OVOL1, P4HA1, P4HA2, PAGE1, PALM, PANX3, PAX8, PBXIP1, PCDHA2, PCP4L1, PCSK5, PDE4C, PDGFB, PDK1, PDK3, PDLIM4, PDZD4, PDZD7, PDZK1IP1, PDZRN3, PEAR1, PEDS1, PENK, PER1, PERM1, PEX11A, PEX5L, PF4V1, PFKL, PGF, PGK1, PGM1, PHACTR1, PHF21A, PHKG1, PHYHIP, PIGR, PIK3IP1, PIPOX, PITX3, PKD1L3, PKD2L1, PKLR, PLA2G4D, PLA2G6, PLA2G7, PLEKHD1, PLG, PLGLB1, PLIN2, PLIN4, PLIN5, PLOD2, PLPPR1, PLPPR3, PLXDC1, PNKD, PNMA2, PNMT, PNPLA1, PNRC1, POC1B-GALNT4, POFUT4, POTEH, POU2AF1, POU5F1, PPDPFL, PPFIA3, PPL, PPM1J, PPP1R14C, PPP1R36, PPP1R3B, PPP1R3C, PPP2R5B, PRDM16, PRDX2, PRR7, PRRT1, PRSS56, PRTN3, PSD, PSG11, PSMB9, PTAFR, PTGDR2, PTGS1, PTPRH, PTPRN, PVALEF, PYCARD, QRFP, RAB11FIP4, RAB13, RAB20, RAB33A, RAB3A, RAB40C, RABAC1, RAC3, RARRES2, RASGRP4, RASSF7, RAX, REN, RERGL, RGS14, RGS9BP, RHCE, RIMBP2, RIPOR3, RIPPLY2, RIPPLY3, RLN1, RNF122, RNF151, RNF183, RNF208, RNF32, RORA, RPEL1, RRAGD, RSPH14, RTL3, RTN2, RTN4RL1, RXFP4, S100A13, S100A4, S100A5, S100A7, S1PR2, SACK1F, SAMTOR, SAP30, SAXO1, SBK2, SCAND1, SCARF1, SCGB3A1, SCUBE2, SDHAF1, SEC14L2, SEC61G, SECTM1, SELENBP1, SELENOM, SEPTIN4, SERGEF, SERPINA1, SERPINB4, SERPINF2, SERTAD1, SESN2, SFXN3, SGCG, SH2B2, SH2D7, SHD, SHF, SHISA4, SHISA8, SHROOM2, SIGLEC1, SIGLEC7, SIVA1, SLC15A3, SLC16A3, SLC1A1, SLC23A1, SLC27A5, SLC28A1, SLC2A1, SLC2A2, SLC2A3, SLC2A5, SLC30A10, SLC35D3, SLC45A1, SLC4A3, SLC52A3, SLC67A1, SLC6A16, SLC6A20, SLC6A3, SLC7A9, SLC8A2, SLCO4A1, SLFN12L, SLITRK6, SLN, SLPI, SMIM36, SMIM45, SNAI3, SNAP91, SNCG, SNX33, SOAT2, SOHLH2, SOWAHD, SOX15, SPACDR, SPAG4, SPATA31F3, SPEF1, SPEM1, SPIB, SPINK2, SPINK4, SPTBN4, SPTLC3, SRMS, SRPX2, SRRM3, ST8SIA5, STAB1, STAC2, STARD10, STC2, STMN4, SULT1A3, SYCE3, SYCP2L, SYN1, SYNGR3, SYNGR4, SYT17, SYT6, SYT7, TAT, TBC1D3F, TBR1, TCEA3, TCF24, TENT5C, TERB1, TESC, TESK2, TGFA, TGFBR3L, THNSL2, TIE1, TLE6, TLR1, TM4SF5, TM6SF2, TMC8, TMED7-TICAM2, TMEM102, TMEM107, TMEM121, TMEM125, TMEM132B, TMEM139, TMEM145, TMEM160, TMEM220, TMEM238, TMEM256, TMEM45A, TMEM74B, TMEM86A, TMEM86B, TMEM91, TMEM95, TMPRSS11B, TNFRSF10C, TNFSF18, TNIP1, TNK1, TNNT1, TNR, TPGS1, TPPP3, TPSB2, TRADD, TRAPPC5, TREM1, TRIM60, TSC22D3, TSNARE1, TSPAN1, TSTD1, TTBK1, TTC24, TTLL13, TTYH3, TUBA1A, TUBAL3, TUBB1, TUBB2B, TULP2, TXLNB, UBASH3A, UCN, UGT2B7, ULBP1, ULK1, UPK1A, UPK3BL2, UPRT, USP44, VAMP5, VAMP8, VCAN, VEGFA, VILL, VIPR2, VKORC1, VLDLR, VPS37D, VSIG8, VSX2, VWA5B2, VWC2, WDR38, WDR45, WDR54, WEE2, WFDC2, WFDC3, WFIKKN1, WNK3, WNT1, WNT10A, XYLT1, YPEL4, YPEL5, ZBTB42, ZFP2, ZFP42, ZHX1-C8orf76, ZMYND15, ZNF157, ZNF257, ZNF524, ZNF653, ZNF763, ZP1, ZSCAN5B

Column: DataSheet_11.xlsx-Mg_Down-regulated_410-Geneid
Caption: Click here for additional data file
Genes (386): AANAT, ABCA10, ABCD2, ACSM5, ACTA1, ADGRG6, ADRB1, AFAP1L2, AGAP6, AGAP9, AHNAK, ALPK2, ALPK3, ANKRD30B, ANKRD6, ANKUB1, ANTXR2, AP3B2, APLF, ARHGAP11B, ARHGDIB, ARHGEF28, ARID3C, ARMCX5-GPRASP2, ARMH1, ASZ1, ATF7-NPFF, ATP13A4, ATP6V0A4, AZU1, BHLHA15, BMP5, BSN, C12orf56, C13orf46, C16orf86, C1orf198, C20orf204, C2CD4D, C3orf49, C6orf58, CALML4, CALML6, CATSPERE, CATSPERQ, CAVIN2, CCDC116, CCDC141, CCDC149, CCDC150, CCDC180, CCL7, CCND1, CD14, CDH11, CDH19, CDK5RAP3, CEL, CFAP126, CFAP144, CFAP298-TCP10L, CFAP53, CGB8, CHD1L, CHRD, CMPK2, CNR1, CNTN1, COL11A1, COL12A1, COL1A2, CORIN, CSF2RA, CT47B1, CUBN, CXorf58, CYP19A1, CYP24A1, CYP2D6, DACT1, DCLK3, DEMA1, DENND2C, DGKB, DIO3, DLC1, DNAH10, DNAI7, DOK7, DPPA2, DPT, DRC2, DRGX, DRICH1, EDA2R, EDDM13, EFCAB12, EIF4A1, EML6, ENC1, EPHA2, EREG, FAT1, FAT2, FAT4, FES, FGF14, FGF18, FGF5, FGL1, FKBP2, FRMD5, FSIP1, GABRB3, GBP5, GCGR, GCNT3, GLDN, GOLGA8H, GOLGA8K, GOLGA8O, GOLGA8R, GPR37, GPR83, GRAMD1C, GRIP1, GRM1, GRM8, GSDMC, H2BC10, H2BC12L, H2BC8, H2BK1, HIVEP1, HIVEP3, HLA-DOB, HLF, HMCN1, HOXA1, HS3ST1, HSD17B14, HTR1D, HTRA4, ICA1L, IFI30, IFIT3, IGFN1, IL20RA, IL23A, IL3RA, IL6, IL7, INAVA, INHBA, IRF9, IRS1, ISL1, ITGA9, ITGB6, ITGB7, ITGBL1, JAG1, JMJD7, JMJD7-PLA2G4B, KALRN, KCNAB3, KCNH1, KCNJ11, KCNJ15, KCNQ4, KICS2, KIT, KLHL31, KRT9, LAMA2, LAMC2, LAT, LEAP2, LGALS9, LHX4, LILRB3, LIMA1, LMO2, LOC102724560, LRGUK, LRRC7, LRRN4CL, LRRTM3, LSMEM1, LTB4R, LTB4R2, LY6G5B, LYST, MADCAM1, MAP4K1, MATR3, MDN1, MLPH, MMP23B, MOB3B, MPZ, MSH4, MYEF2, MYOCD, MYPN, NABP1, NAIP, NAP1L3, NAV3, NBPF10, NBPF14, NBPF19, NBPF26, NCR3LG1, NEB, NFAT5, NIPAL4, NKX6-1, NLGN3, NME8, NOTCH2NLA, NOTCH2NLC, NPAS3, NPAS4, NPIPA8, NPTXR, NPY1R, NRXN3, NUAK1, NUAK2, NUDT4B, NUDT7, NYAP2, OIT3, OLFM3, ONECUT1, PARM1, PCDH1, PCDH9, PCDHA10, PCDHA11, PCDHA8, PCDHAC2, PCDHGA2, PCDHGA6, PCDHGB1, PCDHGB2, PCDHGB3, PCDHGB4, PCDHGB6, PCDHGB7, PDX1, PDZD2, PDZK1, PGBD5, PILRB, PIWIL3, PKD2L2, PKHD1L1, PLA2G3, PLAU, PLB1, PLCL1, PLCZ1, PLD5, PLEKHA6, PLEKHA7, PLPP3, PLXNA2, PLXNA4, PNPLA5, POLR1G, POLR2J2, POTEE, POTEF, POU3F2, PRAG1, PRDM8, PRICKLE1, PRICKLE2, PRODH, PRR18, PRRC2C, PRUNE2, PSG2, PSG9, PTGER4, PTPRE, RADX, RAPGEF2, RAPSN, RASSF10, RASSF6, RBM44, REM2, RET, RFPL1, ROR1, ROS1, RP1, RSPH4A, RYR3, SCART1, SCN3B, SDS, SEMA3C, SEMA3E, SEMA3G, SEMA4A, SERINC4, SGIP1, SHOC1, SLC16A12, SLC22A2, SLC26A2, SLC45A2, SLC46A3, SLC4A7, SLC4A8, SLC7A7, SLCO2A1, SLIT2, SMIM10L2B, SNTG1, SORCS1, SPAAR, SPAG17, SPNS1, SPOUT1, SPP1, SRGAP1, SSTR1, ST6GAL2, SUMO4, SYDE2, SYNPO2, SYT15B, TACR1, TAS2R10, TAS2R19, TAS2R4, TBC1D2, TBX20, TDO2, TENT5B, TET3, TFRC, TGFB2, TGM1, THSD7B, TJP2, TMC5, TMEM200A, TMEM217, TMEM89, TNFRSF21, TNFRSF8, TNFSF4, TPH1, TRAF3IP3, TRHDE, TRIML2, TRPM6, TRPV4, TTC36, TTYH1, UNC13A, UTP20, VARS2, VGLL3, WDR5B, XK, ZBED2, ZC3H12B, ZNF141, ZNF280C, ZNF365, ZNF433, ZNF441, ZNF474, ZNF564, ZNF704, ZNF773, ZNF804A, ZNF844, ZSWIM2

Column: DataSheet_11.xlsx-Mg_Down-regulated_410-Name
Caption: Click here for additional data file
Genes (388): AANAT, ABCA10, ABCD2, ACSM5, ACTA1, ADGRG6, ADRB1, AFAP1L2, AGAP6, AGAP9, AHNAK, ALPK2, ALPK3, ANKRD30B, ANKRD6, ANKUB1, ANTXR2, AP3B2, APLF, ARHGAP11B, ARHGDIB, ARHGEF28, ARID3C, ARMCX5-GPRASP2, ARMH1, ASZ1, ATF7-NPFF, ATP13A4, ATP6V0A4, AZU1, BHLHA15, BMP5, BSN, C12orf56, C13orf46, C16orf86, C1orf198, C20orf204, C2CD4D, C3orf49, C6orf58, CALML4, CALML6, CATSPERE, CATSPERQ, CAVIN2, CCDC116, CCDC141, CCDC149, CCDC150, CCDC180, CCL7, CCND1, CD14, CDH11, CDH19, CDK5RAP3, CEL, CFAP126, CFAP144, CFAP298-TCP10L, CFAP53, CGB8, CHD1L, CHRD, CMPK2, CNR1, CNTN1, COL11A1, COL12A1, COL1A2, CORIN, CSF2RA, CT47B1, CUBN, CXorf58, CYP19A1, CYP24A1, CYP2D6, DACT1, DCLK3, DEMA1, DENND2C, DGKB, DIO3, DLC1, DNAH10, DNAI7, DOK7, DPPA2, DPT, DRC2, DRGX, DRICH1, EDA2R, EDDM13, EFCAB12, EIF4A1, EML6, ENC1, EPHA2, EREG, FAT1, FAT2, FAT4, FES, FGF14, FGF18, FGF5, FGL1, FKBP2, FRMD5, FSIP1, GABRB3, GBP5, GCGR, GCNT3, GLDN, GOLGA8H, GOLGA8K, GOLGA8O, GOLGA8R, GPR37, GPR83, GRAMD1C, GRIP1, GRM1, GRM8, GSDMC, H2BC10, H2BC12L, H2BC8, H2BK1, HIVEP1, HIVEP3, HLA-DOB, HLF, HMCN1, HOXA1, HS3ST1, HSD17B14, HTR1D, HTRA4, ICA1L, IFI30, IFIT3, IGFN1, IL20RA, IL23A, IL3RA, IL6, IL7, INAVA, INHBA, IRF9, IRS1, ISL1, ITGA9, ITGB6, ITGB7, ITGBL1, JAG1, JMJD7, JMJD7-PLA2G4B, KALRN, KCNAB3, KCNH1, KCNJ11, KCNJ15, KCNQ4, KICS2, KIT, KLHL31, KRT9, LAMA2, LAMC2, LAT, LEAP2, LGALS9, LHX4, LILRB3, LIMA1, LMO2, LRGUK, LRRC7, LRRN4CL, LRRTM3, LSMEM1, LTB4R, LTB4R2, LY6G5B, LYST, MADCAM1, MAP4K1, MATR3, MDN1, MLPH, MMP23B, MOB3B, MPZ, MSH4, MT-ATP8, MT-ND2, MT-ND6, MYEF2, MYOCD, MYPN, NABP1, NAIP, NAP1L3, NAV3, NBPF10, NBPF14, NBPF19, NBPF26, NCR3LG1, NEB, NFAT5, NIPAL4, NKX6-1, NLGN3, NME8, NOTCH2NLA, NOTCH2NLC, NPAS3, NPAS4, NPIPA8, NPTXR, NPY1R, NRXN3, NUAK1, NUAK2, NUDT4B, NUDT7, NYAP2, OIT3, OLFM3, ONECUT1, PARM1, PCDH1, PCDH9, PCDHA10, PCDHA11, PCDHA8, PCDHAC2, PCDHGA2, PCDHGA6, PCDHGB1, PCDHGB2, PCDHGB3, PCDHGB4, PCDHGB6, PCDHGB7, PDX1, PDZD2, PDZK1, PGBD5, PILRB, PIWIL3, PKD2L2, PKHD1L1, PLA2G3, PLAU, PLB1, PLCL1, PLCZ1, PLD5, PLEKHA6, PLEKHA7, PLPP3, PLXNA2, PLXNA4, PNPLA5, POLR1G, POLR2J2, POTEE, POTEF, POU3F2, PRAG1, PRDM8, PRICKLE1, PRICKLE2, PRODH, PRR18, PRRC2C, PRUNE2, PSG2, PSG9, PTGER4, PTPRE, RADX, RAPGEF2, RAPSN, RASSF10, RASSF6, RBM44, REM2, RET, RFPL1, ROR1, ROS1, RP1, RSPH4A, RYR3, SCART1, SCN3B, SDS, SEMA3C, SEMA3E, SEMA3G, SEMA4A, SERINC4, SGIP1, SHOC1, SLC16A12, SLC22A2, SLC26A2, SLC45A2, SLC46A3, SLC4A7, SLC4A8, SLC7A7, SLCO2A1, SLIT2, SMIM10L2B, SNTG1, SORCS1, SPAAR, SPAG17, SPNS1, SPOUT1, SPP1, SRGAP1, SSTR1, ST6GAL2, SUMO4, SYDE2, SYNPO2, TACR1, TAS2R10, TAS2R19, TAS2R4, TBC1D2, TBCEL-TECTA, TBX20, TDO2, TENT5B, TET3, TFRC, TGFB2, TGM1, THSD7B, TJP2, TMC5, TMEM200A, TMEM217, TMEM89, TNFRSF21, TNFRSF8, TNFSF4, TPH1, TRAF3IP3, TRHDE, TRIML2, TRPM6, TRPV4, TTC36, TTYH1, UNC13A, UTP20, VARS2, VGLL3, WDR5B, XK, ZBED2, ZC3H12B, ZNF141, ZNF280C, ZNF365, ZNF433, ZNF441, ZNF474, ZNF564, ZNF704, ZNF773, ZNF804A, ZNF844, ZSWIM2
